Paper: PMC3774619
Gene lists read by software from the paper's tables and supplementary files (Rummagene). Names were converted to human gene symbols, whatever the organism studied; row order is not kept.

Column: pone.0074055.pdf-6-Unnamed_2
Genes (6): C2, C3, C4A, C5, C6, C7
